Paper: PMC5085223
Gene lists read by software from the paper's tables and supplementary files (Rummagene). Names were converted to human gene symbols, whatever the organism studied; row order is not kept.

Column: oncotarget-07-35224-s002.docx-0-GeneSymbol
Caption: decrease in TCam-2 cells treated with DHT (Figure 4A and Supplemental Table 2 and **3**)
Genes (382): ABCB7, ABCB8, ADAM19, ADORA2B, ADRA1A, AGAP1, AGO1, AIRIM, AKAP17A, ANAPC1, ANKHD1, ANKRD40CL, ANKRD46, ANO2, ANP32A, AOC2, AP5Z1, ARAP1, ARSB, ARSI, ASPM, ATAD2B, ATAD3A, ATAD3B, ATG16L1, ATP1B3, ATP6V0D2, AXIN2, B3GALNT2, BANP, BCKDHA, BCL2L10, BLOC1S3, BMP10, BMS1, BOP1, BRAT1, BRD3, BRD4, BRI3BP, BSX, BUB3, BUD23, C11orf86, C1QL2, C1orf35, C5orf63, C7orf33, CACYBP, CALCA, CAMKV, CBLB, CCDC137, CD164L2, CD177, CD247, CDC6, CDH26, CDK2, CDKAL1, CDX4, CECR2, CENPF, CENPP, CEP170, CERS5, CES3, CHAC1, CHERP, CHFR, CHM, CHRD, CHRNA5, CLDN22, CLTC, CNGB1, CNTNAP3, COA1, COPS9, CPNE6, CPOX, CREB1, CSRP1, DCHS1, DDC, DDX43, DDX49, DIAPH1, DIS3L2, DISC1, DNAJC11, DNAJC9, DNMT3A, DOC2B, DOP1B, DRGX, EIF2B3, EIF3B, EML4, EPS8L1, ERN2, ESYT3, FAM117B, FAM193B, FBXL12, FERRY3, FEZ2, FGF17, FGF8, FHIP1A, FIGNL1, FIGNL2, FMN2, FOXA3, FOXL2, FOXN2, FXYD2, GAN, GDF11, GIT2, GLI2, GLMN, GPATCH4, GPD1, GPR146, GRIN2D, GRK5, H1-4, H2AC16, H2AC17, H2AC4, H2AX, H2BC11, H2BC15, H2BC18, H2BC26, HDHD5, HEATR1, HERC2, HJURP, HNF1A, HNRNPA3, HNRNPL, HOMER2, HYCC2, HYKK, IARS1, IGF2BP1, IGF2BP2, IL17RA, IL27RA, ING5, INPP5F, INSYN2B, INTS15, KCNC2, KDM2B, KDM5C, KHSRP, KIF18B, KIF5A, KIF7, KIRREL3, LACRT, LCE3E, LCLAT1, LCOR, LIG1, LIMD1, LMNB1, LRCH3, LRFN1, LRP12, LRRC45, LTBP3, LYNX1, MAGEE2, MASTL, MAZ, MBOAT7, MCF2L, MCM7, MCTS2, MCU, MEPE, MGA, MIEF2, MKI67, MOB1B, MRM2, MRPL12, MRPS5, MTERF4, MUC12, NAF1, NBPF15, NCAPD2, NCLN, NCR1, NDC1, NFE2L2, NKD2, NKX6-3, NOL10, NOLC1, NOP2, NOTO, NR1I3, NRAS, NSF, NUP133, ODF2L, OGDHL, OR10W1, OR2D2, OR2T34, OR2Z1, OR4B1, OR4D2, OR51M1, OR52E2, OR5A2, OR6X1, OR9G4, PAX6, PCOLCE2, PDCD7, PDCL, PDZD7, PGBD2, PGBD3, PINX1, PLA2G2D, PLA2G2F, PLCB1, PLCXD1, PLEKHA8, PLEKHN1, PLK1, PMS1, POLG, POLR2F, POLR3A, POMK, PPFIA4, PPM1F, PPP1R14D, PPP1R18, PPP1R27, PPP3R1, PPRC1, PRCC, PREX1, PRODH, PRR11, PRR18, PRRG3, PSMB11, PTCRA, PTPN2, PXN, QRFP, RAB44, RABGGTB, RAG2, RAMP3, RAPH1, RCC1, RCE1, RECQL4, RFC3, RHPN2, RNASEH2A, RNF122, RNF145, RNF2, RPS27, RUMY4, S100G, SAMD1, SAP25, SAPCD2, SCN8A, SCO2, SEC14L3, SERPINA10, SET, SETD1B, SF3A2, SFSWAP, SHISAL2A, SHROOM1, SIGLEC12, SIPA1L2, SKA2, SKP2, SLC20A1, SLC24A2, SLC27A3, SLC30A7, SLC45A4, SLC4A1, SLC5A5, SLC71A1, SLCO1A2, SMG5, SMIM18, SMYD3, SON, SP9, SPC24, SPEN, SRGAP2B, SRRM3, SRSF3, SSBP3, STIL, SULT1C3, SUPV3L1, TAF5L, TCF20, TCF7L2, TCHHL1, TEDC1, TERT, TGM6, THBS1, THRSP, TICRR, TIMCC, TMCC2, TMEM120B, TMEM164, TMEM200C, TMEM41A, TNFRSF6B, TNK2, TNR, TONSL, TOP3B, TPH1, TPM3, TRIM59, TRMT1, TRPV4, TTBK1, U2SURP, UBE2C, UBE2O, UBE2T, UBQLN4, UNC5A, USB1, USP10, VARS2, VKORC1, VMA21, VPS52, WDR4, WDR5, WDR75, XRCC3, XXYLT1, YJU2B, ZFP82, ZNF280D, ZNF341, ZNF385A, ZNF394, ZNF397, ZNF467, ZNF511, ZNF532, ZNF550, ZNF551, ZNF568, ZNF586, ZNF668, ZNF669, ZNF695, ZNF75A, ZYG11A
